Gene lists read by software from the paper's tables and supplementary files (Rummagene). Names were converted to human gene symbols, whatever the organism studied; row order is not kept.

Genes (7): GAPDH SCO2 IFIH1 NPC1 ABCB1 AKR1C3 EIF2AK2
Column: Table1.docx-0-Supplementary_table_1_Primer_sequence

Paper: PMC12231464
